Source: Rummagene, which extracts columns of genes from supplementary tables. Genes are given as human symbols even where the study used another organism, and not in the table's order.

Genes (9): AIF1, IL10, IL12A, IL18, NASP, PGAM1, RBBP7, SPPL2B, SPPL2C
Column: cimb-46-00239.nxml-Table_A2-Molecular_Marker

Paper: PMC11119917
